Paper: PMC9890238
Gene lists read by software from the paper's tables and supplementary files (Rummagene). Names were converted to human gene symbols, whatever the organism studied; row order is not kept.

Column: EMBJ-42-e112100-s002.xlsx-PxDLS-name
Caption: Among the human transcription‐related proteins that contained repressor motifs (Datasets EV10 and **EV11**)  Dataset EV11  Click here for additional data file
Genes (208): PER1, WIZ, OLIG1, TOP1, ZNF219, PLAGL2, BRCA1, TAF1L, KAT6B, IQGAP1, TRIM37, MED23, ZBTB10, PLAG1, ISX, ATRX, TRPS1, APC2, PPRC1, EPAS1, HMG20A, BCL3, ZEB2, TSHZ2, MYT1L, ZNF26, IKZF4, ZNF668, EME1, GPATCH8, HIVEP3, TSHZ1, PRR12, ZNF750, ZNF416, MED17, FGD1, TRIM24, ZBTB25, ZNF224, MLLT10, TCF7L2, ZC3H6, ZNF281, ZSCAN10, SOX6, ZC3H18, PLXNA3, DOT1L, MLLT6, PREX2, TGIF1, HOXA13, KLF9, KLF8, ZNF394, POGK, ARID2, FBXL19, ZNF337, GLIS2, ZNF503, PFDN1, LZTR1, TLR4, MYCL, ZC3H13, LRP5, MYPOP, NOTCH3, CAMTA2, ZNF536, THRAP3, SIM1, ZNF225, CXXC4, DDB2, EPHA5, PLSCR1, ITGB2, ZNF746, DNMT1, CIITA, ZNF182, TFAP2A, ZNF20, RREB1, SETDB1, ZNF516, STAT2, GATAD2B, ATF6, ZFTA, PRDM16, TAF1, LCORL, NRK, GOLGB1, ZNF563, TRIM26, PKHD1, SPEN, GATAD2A, TP63, DEK, E2F7, ZNF687, SOX5, TET3, ZNF439, SSRP1, ZNF875, PREX1, KDM2A, RNF213, TET2, ZBTB21, MEIOSIN, FOXO3, POGZ, HES3, CHD7, ZEB1, LRRFIP2, TFAM, ARID3B, TBX4, ANKZF1, NUP42, ZNF827, ZBED4, NFX1, HIC2, ADAM8, KANSL2, ANXA3, ZNF462, BCOR, POLR2A, LCOR, SNAPC4, ZNF366, SCMH1, KLF12, TAF4B, ELF3, MALT1, MACF1, MYT1, NLRC5, ZMYM1, ZNF461, ZBTB46, PUM3, HIVEP2, RERE, DEPDC7, ZNF541, ZBTB7C, RFX1, DUS3L, ZNF512B, BAZ2B, CASZ1, ARID5B, PAX8, ZNF221, MBD6, ZBTB40, HNRNPAB, TSHZ3, ZBTB18, MST1R, TBX2, CXXC5, RFX2, KIAA1549, RGS6, ZBTB42, BMPR1A, ST18, CYLD, ZFPM2, CC2D1B, NR1D2, CCDC71, LRP6, ZNF148, SETBP1, RFX3, MECOM, MESP2, SOX13, KLF3, BPTF, RAB11FIP4, ZFPM1, ZNF791, NRIP1, PRDM2, ZMYM2, RAPGEF5, TRADD, FOXI2, NCOR2, WDHD1, ZNF638, ZNF449

Column: EMBJ-42-e112100-s002.xlsx-PLKKR-name
Caption: Among the human transcription‐related proteins that contained repressor motifs (Datasets EV10 and **EV11**)  Dataset EV11  Click here for additional data file
Genes (220): SSH2, ERF, ESR2, AFF1, MDM4, ZBTB21, ZNF365, MSL3, FBXL19, NFATC2, IL10, BCL3, TAF4, MYRF, ERCC4, KDM2B, ATF7IP, MET, ELF4, MBTPS2, ZMYM1, IRAK2, RPS6KA5, MECP2, EP300, ZNF687, CREB3L2, KMT2C, PTCH1, FOXN3, ZNF727, TBPL2, SIRT1, PBRM1, PEG3, ZNF738, WWP2, ZHX2, CUX1, ZNF85, HIVEP3, DMAP1, ZNF142, CHD6, PLXNA4, ZNF267, ZNF516, GEN1, ZNF536, TUT4, AKNA, ZNF574, HIVEP1, CIC, ARID4B, GON4L, THAP12, SOX15, PRKD2, L3MBTL4, PLXNA3, BTK, BMI1, SIM2, DPF3, FOXR1, SNW1, FOXJ1, ZNF595, ZBED8, AHR, MACF1, SPEN, POU4F3, HOXB5, EP400, UBR4, JARID2, ZNF425, TRIM28, CHD2, ZNF518A, ZC3H18, NFIL3, TRIM31, TET3, ZFPL1, E2F6, CDC6, ETV7, DSP, ZNF880, PRDM2, ZNF282, CSRNP3, ZNF800, TIGD6, ZNF770, POU4F1, TFAP2D, PTTG1, TESMIN, ETV3, KAT2B, ZNF804A, RBM10, TLR2, ZMYM3, ATXN7, PCGF2, CREBBP, L3MBTL3, ZNF566, CCDC71, NR4A3, PLXNA1, ATRX, TAF4B, ZNF469, CUX2, ZFHX4, ZNF580, DPF2, ZNF695, ADGRA1, ZNF75D, SLC39A10, SIM1, ZNF718, BCL10, UBTF, ZC3H7B, FLYWCH1, PINX1, TTF1, NPAS3, HOXD3, ITGB2, TAF7, LCORL, IFI16, MIDEAS, SETDB1, ZNF430, REST, TOP2B, LCOR, H1-6, SP100, ZNF318, ZNF148, ASH1L, ZNF100, MSANTD4, AP5Z1, MED6, CUL4A, TULP4, SMARCA2, ZBTB17, MED12, EXO1, HIVEP2, PTF1A, LARP1B, NSD2, CHD3, CYLD, NOP2, GRM6, ZNF274, ZNF532, RFX5, POLR2B, POLRMT, TET1, ZNF638, GABPB2, ARX, ZBTB11, PLXNA2, NRK, POLG, TIGD7, SKIDA1, RAI1, DEPDC1B, ZNF829, ZFP28, TAF10, SUZ12, EDA, ZNF404, PRDM10, MACC1, ZNF286A, NSD1, MXD4, FAN1, PPARGC1B, TLR3, BOD1L1, KIN, ZNF407, NOD2, CREB3L1, CREB3, CERS5, TRIM32, SRCAP, LARP1, POLR2A, POU4F2, KMT2B, PSMD12, SLC30A9, PRKD1, HELT, HNRNPU, HOXA7

Column: EMBJ-42-e112100-s002.xlsx-EH1-name
Caption: Among the human transcription‐related proteins that contained repressor motifs (Datasets EV10 and **EV11**)  Dataset EV11  Click here for additional data file
Genes (286): ZNF841, ZMYM6, ZNF729, HESX1, PAX5, EGR3, ZNF853, ZNF521, EZH1, LBX2, PAX9, TREX1, MED13L, TSC2, DMRT2, ZSCAN12, MED12, JRKL, ZNF347, ZNF605, MED24, ZNF546, FANCA, ZNF235, AHCTF1, NOTO, GSC, GTF2H2C, ZNF678, HOXD9, FOXE3, DBX2, ZNF101, ZNF785, ZNF544, ONECUT1, GREM1, PIKFYVE, FARSB, PRKD1, DNMT1, HOXB9, ZNF534, ZNF700, PEG3, ZNF836, MECOM, NFE2L3, ZNF676, TFCP2, ZNF518A, CAMTA1, EPAS1, CHD6, FOXD3, HOXA10, FANCD2, ZNF383, GTF2H2, ANKRD30A, PTGIS, ZNF431, ZNF808, TBX22, ZNF778, ARID3B, FEZF2, ZNF708, HMX1, BARHL1, ZNF267, FOXG1, SERTAD1, ICAM1, LARP1B, ZNF737, BMAL1, FOXD1, ZNF208, NKX2-8, ZNF891, TERF2, ZNF672, PRIM2, ZNF644, MNX1, PDX1, ZNF135, ZNF320, ZNF569, E2F8, TNFSF4, PNKP, TLX2, MTERF2, PAX6, ZNF138, HIRA, TLX3, ZNF276, ZNF81, ZNF462, ZSCAN10, TRIM38, HDX, FOXA1, KLF13, BNC1, MSX1, NKX2-4, NCOA6, NKX3-2, ZNF189, ZNF735, ZNF254, HMX2, TAF11, TCF12, MSX2, ZFP62, PKHD1L1, PRDM14, PRRX2, HHEX, BARX1, FOXB2, ZNF629, ZNF727, NKX2-1, VSX1, EN2, GSX2, NKX6-1, RBM20, ST18, TCF25, ZNF623, ZFP69B, ZNF74, GBX1, ZNF229, TBX20, ZNF83, SOX13, ZNF600, ZNF611, ZIK1, ZNF23, UBP1, ZNF517, FZD1, FOXD4L1, ZNF442, FGD1, DEPTOR, ENO1, ZNF665, BACH2, SUPT16H, CREBRF, MGA, RELB, SCMH1, SLC22A4, NCOR2, PRRX1, ZNF3, NKX6-2, ADAMTS17, BNC2, PAX1, TRIM3, BARHL2, PRDM16, VEZF1, NKX2-3, FOXA3, ZNF670, HLX, FOXB1, USF3, IRAK2, PKHD1, MYNN, PLXNA2, ZNF460, ZNF528, ZC3H7A, CASP8AP2, ZNF2, LBX1, PRKD2, ZNF121, GBX2, ZNF699, RERE, ZNF862, NKX2-2, ZNF396, RAX, ERBIN, POU2AF1, GSX1, FOXQ1, EP400, FZD2, JARID2, ZNF160, TBX18, UNCX, NKX6-3, TLX1, CERS2, PAX7, ZMYM1, ZNF202, DISP3, GSC2, PAX4, WRN, YEATS4, EMX1, MED14, ZBTB7C, ZNF791, EMX2, ZNF35, ZSCAN23, ZNF616, NKX1-1, ZNF24, ZC3H13, ZNF860, ADAMTS19, DVL1, ZNF638, ZNF479, STAG1, ZNF90, MED13, ARID4A, POLQ, BSX, NKX1-2, ZFP28, ZNF283, TFCP2L1, ISX, PAX3, ZNF804A, RNF2, CUL5, ZNF484, ZNF563, FOXC1, ZNF468, ATR, ZSCAN30, ZNF415, ZNF266, NKX2-5, FEZF1, ZNF568, FOXA2, ZNF628, CTNNB1, GLA, STAT5B, DBX1, RGS7, ZNF132, ZNF454, ZNF66, NKX2-6, FOXL1, SCAND3, NDP, DNAAF9, FOXD2, ARX, HOXA9, FOXC2, STAT5A, ZNF28, EN1, CIZ1

Column: EMBJ-42-e112100-s002.xlsx-HKKF-name
Caption: Among the human transcription‐related proteins that contained repressor motifs (Datasets EV10 and **EV11**)  Dataset EV11  Click here for additional data file
Genes (301): ZNF25, RAPGEF5, ZNF860, ZNF496, RFX7, ZNF484, DOT1L, ZNF320, SOX3, AEBP2, ZNF318, ZC3H6, SOX6, ZNF30, RCOR2, CUX2, ZNF804A, SMARCA4, PAX3, TRIM34, ZNF846, ZNF296, ZIM3, ARID4A, HOOK2, ZNF853, ZNF551, PRDM13, NDN, NCOR2, ZBTB22, PREX1, CAMK2A, ZNF770, ZNF416, ZNF646, ZNF813, ZNF304, SSRP1, ASH1L, ZFP28, ZC3H11B, ZRANB2, ZNF398, ZFAT, PINX1, SMARCA2, ZNF138, ZNF808, ZNF84, ZNF749, ZNF503, FOXQ1, PRRX2, ZNF248, ZNF513, SHPRH, ZNF629, ZNF569, CARD11, ZNF816, ZNF707, ZNF415, GTF3C1, SP140L, SON, CHD4, NEUROG2, SRY, CAMTA1, MXD1, ZNF845, ZNF420, ZNF180, SUPT6H, ZNF888, TAF1L, HIVEP3, ZNF322, SMAD6, PHF20, ZBTB14, ZNF335, MYNN, NLRP3, PRDM7, GATA4, ZNF692, KLF8, ZNF469, MYOG, KAT7, NCOR1, ZFPM2, TOPORS, PAX7, ZNF578, ZNF48, KLF9, ZNF205, SCRT1, TUT4, TOP2A, IL10, NLRC4, ZNF777, ZNF28, ZNF311, NSD1, ZNF771, CXXC1, ZSCAN10, ZNF774, UNK, TP53, HLX, ELF4, ZNF615, SUZ12, ZNF292, ZNF26, TADA2A, FOXM1, ZBTB7C, REXO4, L3MBTL3, EGR4, MACF1, ZNF154, KLF15, ZNF701, ZNF436, PDCD7, ZSCAN25, DEPDC1, ZNF879, NFAT5, ZNF880, DUXA, ZNF653, MLLT1, ZNF251, ZBTB38, KDM5C, NDP, NSD2, ZNF17, PDS5B, ZNF787, BMP4, SOX7, BEND4, THAP12, DDN, ZNF497, KAT6B, HDAC4, ZNF33A, ZNF610, MAP3K10, HMGXB3, EGLN1, H1-1, PRIM2, DBP, HIVEP1, ZBTB7A, TAF3, ZNF582, DISP3, FARSB, ZNF543, UBTF, IKZF5, NKX6-2, GTF2IRD2B, CEBPE, SCMH1, INF2, WFS1, ZNF800, CFLAR, MISO1, PEG3, GTF2I, TOX4, HIVEP2, ZSCAN2, ZNF407, ZNF514, ZNF333, NRBF2, ZNF837, ZNF721, POLQ, ZNF605, RIGI, SMO, PHF19, MLX, ZBTB7B, TCFL5, ZNF274, ZFP64, PRIMPOL, DMRTC1, MLLT6, ZNF134, LARP4, GATA1, MYRF, ZMAT1, ZFP37, ZNF775, NOAZFP, LARP1B, RBM26, PER1, ZNF697, ACOD1, CHD2, ZNF761, ZNF565, PRDM9, BRF1, RPS6KA5, ZNF600, ZNF534, ZNF429, ZC3H14, LRRFIP1, ZNF836, ANKZF1, ZNF106, ZRSR2, TADA2B, KLF17, SETBP1, CHD3, CSDE1, IKBKB, ZNF121, CBX2, DSP, ZNF689, ZNF426, TRIM24, TRIM40, CUL1, NCOA1, ZNF100, ERC1, H1-5, ZNF219, ZNF729, OTOP3, DDX5, ZNF616, RNF213, ERCC4, SLC26A3, KDM2B, ZC3H3, PGBD1, RAD21, KLF12, AATF, ZNF660, ZNF81, KLF3, ZNF776, BAG1, INSM2, ARID5B, ZNF525, RAX, ZNF665, RCOR3, TBP, TONSL, REPIN1, TSN, CEBPB, CREB3L4, ZZZ3, SNAPC4, BCL11A, TCF21, RAX2, SAV1, TCEAL7, ZNF468, DNAJC21, KAT6A, ZNF677, ZFHX4, BDP1, ZNF157, OBI1, ZNF316, TIGD1

Column: EMBJ-42-e112100-s002.xlsx-AAxxL-name
Caption: Among the human transcription‐related proteins that contained repressor motifs (Datasets EV10 and **EV11**)  Dataset EV11  Click here for additional data file
Genes (266): RFXANK, ARX, KLF13, ZFP36, TOE1, RAI1, ZBTB4, POU2F1, LIG1, CEBPZ, TBX1, NOTCH2, EPM2AIP1, ZFHX3, ELK3, ONECUT2, ATF7-NPFF, BMAL2, ZBTB42, OSR2, DMRTC2, DMRTC1, RNF31, ZKSCAN5, HDX, TET3, ELF4, FAM171B, ARID1A, OLIG2, FOXO6, SMARCC2, FBXO41, CERS4, HIVEP2, ZIC3, HCFC1, CAPN15, CBLL1, DZIP1, MIER3, NCOR2, NCOA1, NLRC5, SP1, TFAP2C, SGSM2, POU6F2, DMRT3, PPRC1, CC2D1A, BTK, ZIC4, ERBIN, CREBZF, HOXA11, TIRAP, LHX2, RAPGEF3, CDX2, TRERF1, BARHL2, MATR3, ZNF174, IQGAP1, MEF2C, ATR, ZBTB9, PURA, ZNF638, ARID1B, PRDM15, KMT2D, PCSK6, ZMYM1, PDCD7, BOD1L1, TAF4B, HDAC7, ZNF827, BRD8, MACF1, ARID4B, HEY2, TCF20, NR1H4, SOX6, TOX4, ST18, BTRC, KDM3A, BLZF1, VHLL, ZNF532, CREB3L1, ZFP91, ZNF704, FOXD2, CRTC3, CHD7, ZIM2, DMRTA1, CDK5RAP3, GRHL1, CHAMP1, IRF5, OTP, ALX4, NLRC4, POU3F3, TBR1, UNKL, BACH1, HCK, DAB2IP, ANHX, MKRN3, ZBTB17, MKX, ZNF280A, ARID4A, NLRC3, AFF4, PGBD1, ZSCAN1, TSC22D4, ZC3H7B, ARHGEF2, PMS1, GSX1, ZNF438, FOXN2, NR2E1, PSPC1, MED21, SLC2A4RG, ATF3, SLC26A3, PLXND1, GON4L, ZBTB47, ARID3B, SIX5, SKIL, SOX1, CUL1, BRF1, GATA1, CIC, ATF7, TRIM24, FOXD1, SREBF2, ZC3H7A, IRX4, PEG3, UBP1, E2F3, ZNF592, SMARCC1, ELF1, HDAC4, HOXA13, TIA1, CCNT1, MYBL1, ZFP36L2, ZNF414, KANSL2, NTRK1, RIGI, CHD9, ZNF385C, CASP8AP2, WIZ, ZNF451, KDM5D, STAT6, KMT2B, ZNF550, HOXD8, MTCL3, MAP3K13, DMRTA2, LCORL, FOXB2, ID4, ZSCAN9, SIGIRR, HLTF, MTA1, ELF2, FER, HOXB5, TBX3, CTNNB1, HDAC9, FLYWCH1, ZNF385A, NFKBIB, SLC4A10, PRKD1, TERF1, ZFPM2, TET1, PRDM6, SP8, MXD3, TUT1, PAX6, MET, KLF17, ZBTB46, BSX, STK36, ZBTB5, MYT1L, POLL, THAP11, TRIM28, ZNF697, NODAL, DSP, FOXR1, MYT1, TUT7, CXXC5, TBX2, SP4, RIOK2, KLF10, BDP1, SP3, KLF11, TFAP2E, IRX3, MZF1, NOC3L, PARP10, VAV1, KLF2, ZKSCAN2, NSD2, CUL5, ZNF395, GRHL2, POLG, HES5, ZNF507, SOX3, ZNF865, HAND2, RBBP7, FIZ1, LZTR1, ARHGEF5, PSMD10, CUX1, HOOK2, KLF14, LGR4, ZBTB40, ZBTB35, ERC1, MECOM, TONSL
